Paper: PMC7936478
Gene lists read by software from the paper's tables and supplementary files (Rummagene). Names were converted to human gene symbols, whatever the organism studied; row order is not kept.

Column: 12903_2021_Article_1419.nxml--Unnamed_0
Caption: The total awareness rate of oral health knowledge among college students was 86.**2**  Descriptive statistics for oral health-related knowledge, attitudes, practiceK1K2K3K4K5K6K7K8K9K
Genes (6): KRT1 KRT3 KRT4 KRT7 KRT9 KRT5
